Paper: PMC8325178
Source: Rummagene, which extracts columns of genes from supplementary tables. Genes are given as human symbols even where the study used another organism, and not in the table's order.

Column: 13046_2021_2037_MOESM6_ESM.xlsx-Tabelle1-Unnamed_1
Caption: In silico analysis was performed to evaluate further targets of the miR-19**6**  Additional file 6: Table 7. List of potential miR-196a-5p target genes in recurrent chordoma cell lines
Genes (50): ARHGEF15 HOXB8 DYRK2 C1GALT1 SCRT2 HOXB7 RASSF3 MAPK1 HMGA1 PPT2 MAP3K1 PRUNE2 SMURF1 EYA4 SMARCC1 GALNT7 HOXB6 HOXA7 SLC8A2 TOX3 PDGFRA PRKG1 SERP1 PTPRG LRRC17 GPRASP1 PCYT1B COL14A1 FOXP2 TRERF1 PRTG PBX1 COL1A1 PPP1R16B COL1A2 PARP8 HOXC8 CHRD RIOK3 ZCCHC3 NR2C2 ENTPD4 SOCS2 FNIP1 PRICKLE1 CELF2 EBF1 PBX3 JAZF1 ABL1

Column: 13046_2021_2037_MOESM2_ESM.xlsx-11PT_wannovar_exome_filtered-Gene_refGene
Caption: A cut-off of 0.8 was used to filter the most likely deleterious substitutions. Figure **2**  Additional file 2: Table 3. Filtered exonic variants in the primary tumor tissue (11PT) and the cell lines U-CH11 and U-CH11R
Genes (97): LAP3 ESD LGR4 EPN1 RHBDD3 LRPAP1 SRP68 DDX5 C1orf35 PI4KA TNK2 ANXA11 CIRSR TMBIM4 APMAP MESD MRGPRX3 ECD DTNBP1 FRG1 CHMP1B GINM1 PPFIA1 PRDX5 IGFBP7 COL6A2 CLEC18A GBP1 NMT2 MKNK2 HAGH HSD17B14 CSPG4 SDR16C5 MSI2 SAA2 AMOTL2 CLEC18B CD2 MTDH UPK3B TLR2 NANS HACD3 ALDH9A1 AKR1A1 EHD3 NTAN1 P4HB MRPL28 TNS3 LYZ LAMB2 TPSAB1 UBXN1 TSPOAP1 FMNL1 RNF10 GLOD4 STXBP2 ATP5F1B PCGF3 PHYKPL MTIF3 BIN1 PROCA1 HDGF ZP3 MRPL22 ATRN LMBR1L VCP SRPRA SEC62 TXNDC17 PSMD2 ITGB1BP1 REEP5 MC1R MED25 HSF1 RFXANK GGT5 VWF TMUB1 SAP30L BEX3 COG1 KCTD3 PCOLCE CFAP410 ZCRB1 SART1 PILRB RPL4 RWDD1 ATP8B2

Column: 13046_2021_2037_MOESM2_ESM.xlsx-U-CH11_wannovar_exome_filtered-Gene_refGene
Genes (456): SEPTIN10 FRG1 GTF3C5 PCGF3 ZMPSTE24 BZW1 GOLGA2 KIF2C TCHP CHI3L2 PPFIBP2 HBS1L PTPN14 MOXD1 RSRC1 IGFBP7 XRRA1 RBM38 FAT1 HACD3 MPHOSPH8 UBE2Q1 SPTLC3 SKIC3 PHAX EIF5AL1 NAPG TAOK3 CHD2 ZCCHC7 ZBTB11 GBE1 MRGPRX3 TMEM168 ALDH9A1 SAMD9 HNRNPUL1 TMEM94 C1orf21 NANS SLCO3A1 YAF2 COX19 PRORP INTS7 XPOT MRPS27 XPO6 STXBP2 TBC1D23 EIF2A RPL4 ESD KANSL2 MLLT3 TMEM177 ZDHHC4 GSAP GNAI1 STARD3 OPA3 BCAT2 ADGRB2 ITGB1BP1 MAP7D3 IRS2 TPGS1 TBXA2R CBFB ATAD3B EP300 FNBP4 LAMA5 FUT8 LARP4 RPL14 ARFGAP3 GSTA4 THOC7 COG3 DYNC1I2 PEX1 SLC27A1 PRMT2 DLAT SLC16A4 DYNC1LI1 MAPRE2 ITPRID2 PPP6R1 NBPF10 ATPSCKMT ALPK2 RARS2 DAB2 COPA CFAP410 KDM5B CAPN1 PKD1 MLXIP EEF1AKMT2 SLK TMEM41B ZFP62 MACF1 NAA35 FAS SNX14 MIOS PCM1 KNOP1 SPAG9 ZC3H7A MBD4 CD2AP UBN1 IL6 PIK3CB ARHGAP10 RNF10 PILRB OSBPL3 EIF2B3 ERCC2 AKR7A2 HERC5 SPIDR TM9SF3 PPM1F ENDOG UBE4B ZKSCAN8 MTR FLRT2 ZRANB2 FKBP15 ABCB10 SLC35E2B ZNF518B MSI2 ATXN2 PRMT2IP WASHC2A TMX4 RB1CC1 GOLT1B CLCN3 PRC1 ZNF587 FUBP1 CUL4B ODF2 PLEKHO2 EVPL EEA1 PCBD2 MYBBP1A PHF3 AHCTF1 TGFBI CLEC18B SLC38A7 GNPTAB MESD TCF12 NOLC1 MEGF6 IPO9 ANKRD11 UBR5 HEATR1 PGAP6 GTF2IRD2 TNK2 SLC29A3 RIOX2 NUBP2 METTL2B TSPAN17 ABL2 GALNT11 APMAP AGO4 KIAA0319L SEC63 SLC25A10 FAN1 PLEC PSMD2 ZFHX4 BOLA2-SMG1P6 ZMYM4 YTHDC2 PIEZO2 ANXA11 TBC1D12 MKNK2 APTX TRIM38 SAP30L KTN1 DTNBP1 CNOT1 ATRN DOCK11 MIER1 FBN1 SART1 PFAS NCSTN HDAC2 DYNC2I1 IDE LMBR1L ZNF417 SLC39A8 ABR AFTPH TGFBR2 HSF1 RBPJ ADNP SYNCRIP AKAP1 HIF1AN COXFA4L3 ATP6V0A2 RTN3 PKN3 PKM UBAP2L WDR55 LAP3 PUM3 KMT5B DENND3 MRPS5 OFD1 MTDH ZNG1E ATF7 TOR1A PCMTD1 ZBTB21 COL6A2 MRPL22 RFC1 GTF3C3 ECD LRCH3 PTPRM PITRM1 ADAMTSL4 RBBP8 OSMR KCNMA1 LIAS VMP1 RBM28 PDXDC1 SMAD4 PHTF2 TST MYO1C MACO1 COL11A1 DOK4 MC1R OSBPL1A ORC3 TUBGCP2 HSPA4 GOLGA1 USP34 PRDX5 PKN2 CIC RFXANK RCN2 KRR1 OSTM1 LRRC75B PRXL2A SEC62 PTEN ARID4A SENP8 ARID4B TMUB1 HIBCH C1orf35 IER5 PHYKPL OMA1 MYO1E TCERG1 ROCK1 NVL C1GALT1 GOLGA3 AKR1A1 MMADHC YLPM1 TNS3 ABCB1 C15orf61 CNPY4 EPN1 ARV1 TTC17 PPP1R15B NKTR SRP68 RERE GBP1 ATP5F1B TTC3 DPAGT1 ECPAS FAM174C ANGPTL2 SON GLOD4 OTUD4 SZRD1 CYLD BEX3 RNF6 COIL PHF20 HSD17B14 DSC2 MYBL1 OPTN TRIP12 CYB5D1 ARMCX5 IFT122 CSPG4 HAGH DPYD SMG7 SRP9 STAT1 PLIN4 ZNF880 KMT2B ARRDC4 RGS2 SETD5 PXK ALG6 AMOTL2 CTDP1 IL17RA ANKIB1 KIF7 UPF3A RAD51C PRKACB ZXDC ZBTB38 MTG2 SORT1 DVL1 TMEM62 DDX60 EPB41L3 LRIG3 METTL2A IARS2 ARFGAP1 AIMP1 ARSJ DLGAP5 LARP7 EXOSC10 ZFP91 PSMD4 LYSET ARID1A PPFIA1 ADAM17 SAMD9L MYO1B ZNF316 PARP14 NT5DC3 CCDC86 PRRC1 TMEM131 PFKP HMBS CBX3 TASOR2 ATP8B2 ZP3 DDX55 WASHC2C UFSP2 CHMP2A SMC6 SERPINH1 FBXO34 MAST2 SAA2 BABAM2 SHLD2 AZIN1 DDX11 TPM1 PCDHGC3 ZNF331 DDX51 TCF25 NCAPH2 COG1 DOCK1 FLNB ZBTB35 ZMYM2 MSH6 TBC1D16 PLK2 SMC4 ZNF217 OSBP PAN2 ACTR3B REEP5 PI4KA ZNF841 CEP350 WDR19 LZIC PARP12 PRRT2 PDE4DIP DDX5 NIN NOL7 TMEM234 RAPH1 KIF21A INO80E REXO4 ABCF3 BICD2 ARF1 COBLL1 UACA ALDH1B1 SEC31A VPS26A ASAP2

Column: 13046_2021_2037_MOESM2_ESM.xlsx-U-CH11R_wannovar_exome_filtered-Gene_refGene
Genes (370): KIAA0232 ACAD11 AFAP1 TIMM23B KMT2C PHF3 GPN3 MCCC1 NOL7 PPM1D MRPS27 GRB7 CAPN1 IARS2 TBC1D17 DOCK11 MRPL28 PDE4DIP FAM135B SDR16C5 CCNI MRPS5 PHYKPL PRDX5 PCMTD1 UBR5 PHF14 ARL13B STXBP2 ATP5F1B TRIM5 NOLC1 WASHC2C XRRA1 NANS HBS1L MTR CYB5D1 PRRC1 NID2 CSNK1D LTBP1 DOK4 ZNF518B UPK3B SLK ZNF480 TTC17 TRMT2B TXNDC16 ZNF417 APMAP ADAM17 CCZ1B CCDC86 POLR2B GSAP LAMA5 RCCD1 AZIN1 ALDH9A1 CWF19L1 RBMXL1 LYSMD1 OFD1 AHCTF1 SMARCAL1 ORC3 RNASEL LYST MAK ZNF254 RNF19A LAMB2 ABCC1 LAMC2 BOLA2-SMG1P6 IPO9 FKBP15 PROCA1 MYO1E RAD51C KANSL2 PPIL3 PPP1R15B ESS2 KMT2B SMAD4 RABEPK SART1 EEF1AKMT2 PRMT7 ZNF669 SON WDR70 ATXN3 GOLGA3 INTS13 ZNF668 ZIC1 ACTR3B MTDH MAP4 KHDC4 FBXO30 STARD3 PI4KA HEATR5B WASHC2A TLN2 COG5 GALNT11 MRGPRX3 ARHGAP23 KRT13 ASAP2 ZKSCAN8 VPS50 C15orf61 VPS8 MYO18A ZNF316 ZNF331 PLEKHO2 WDR19 TMUB1 TRAPPC10 OSTM1 OSMR RNF145 COG1 ZC3H8 MESD PTBP3 PITRM1 RHBDD3 RTN3 ABCB1 ATG2B SERPINH1 ZNG1A CTU2 INTS7 CNOT1 SAMD9L MKS1 PGAP6 EIF5B BLCAP PIK3R4 TMX4 PARP12 ZNF841 MMADHC CYB5A CDV3 SEC31B PIP4K2C VMP1 SRP9 COL11A1 NUBP2 TSPAN17 PRC1 BTN3A3 SLCO3A1 MYBBP1A ARHGAP10 LYSET PLIN4 PPP6R1 TM9SF3 DDX51 TAOK1 FLNB PAN2 ARFGAP3 SRFBP1 USP34 FBXO38 DIDO1 CSPG4 PFAS ECI1 UBR1 ALDH1B1 ANXA11 HNRNPUL2 FLRT2 HSF1 COL6A2 MTSS2 UBE2Q1 SLC27A1 NRIP1 LARP4 TRIP12 KDM5B MTG2 ZNF880 LBR RBM33 LMBR1L HAGH AGT GRK2 ANKRD11 TFB1M MCM3AP PSMD2 TSHZ1 C1GALT1 TOR1A APTX GLOD4 UQCRHL FRA10AC1 AHNAK2 FCSK COPA TPCN2 MPHOSPH8 VPS4B XRN1 ITGB1BP1 RFXANK KRT8 TNS3 ECPAS SPATA7 ZNF667 MKNK2 HEATR1 PTPN14 TTC3 GSTA4 MIOS PILRB TTF1 MRPL22 TCF25 CTC1 C1orf35 POLR1F HSD17B14 CLEC18B YEATS4 CIC OTUD1 ARL6IP4 SMG7 CFAP410 ZRANB2 ZFHX4 MAST2 RSRC1 TPM1 HACD3 GPATCH4 OSBPL1A ARRDC4 NT5DC3 ATP6V0A2 SYNE2 NVL SRP68 LONRF1 CCDC50 NCSTN ZNF425 REEP5 PACS2 ABR PTEN CTDP1 ELL3 CENPB CARF ZNF326 SEPTIN10 CPSF2 ARV1 ABCF3 TRPV1 ORC2 RB1CC1 FRG1 ATPSCKMT AMOTL2 AKAP1 TBC1D12 SBNO1 DDX11 LENG9 ZNG1E PKN3 SREBF1 BCAT2 ENSA CDKAL1 SPAG9 EHD3 PDS5B ECD TOP6BL SEC63 GTF2IRD2 PKNOX1 PGM1 PCM1 MTFMT ZFYVE26 SAP30L LRRC37B ODF2 CYP4F11 CC2D1B TOR1B LAMP1 RNF10 ARSJ KLF4 ERCC2 IER5 LCN1 SNTB1 RBM38 UPF3A BICRAL IL15RA RNF214 PCIF1 ADAMTSL4 RHOA ECHDC2 EPN1 ZBTB38 RHPN2 SECISBP2 MTMR9 CDC42BPB TPGS1 ENO1 KCTD5 POM121 ZP3 DDX5 SAA2 GTF3C5 COG3 MSI2 DSC2 MC1R ATP8B2 SEC62 DDX52 KIF7 ATRN UBN1 PTPRM WWC3 ZNF101 TTC38 CAPRIN2 ZUP1 TM7SF2 RPL22 ABCB10 VWA8 GBF1
